Paper: PMC8545109
Source: Rummagene, which extracts columns of genes from supplementary tables. Genes are given as human symbols even where the study used another organism, and not in the table's order.

Column: mbio.03274-20-st003.xlsx-HPV1_vs_host-Residue; mbio.03274-20-st002.xlsx-BPV1_vs_host-Residue; mbio.03274-20-st001.xlsx-QV_vs_host-Residue
Genes (10): KRT5, KRT14, KRT16, KRT4, KRT23, KRT27, KRT36, KRT9, KRT20, KRT18
